Paper: PMC12813666
Gene lists read by software from the paper's tables and supplementary files (Rummagene). Names were converted to human gene symbols, whatever the organism studied; row order is not kept.

Column: crc-25-0419.nxml-Table_2-Gene; crc-25-0419.nxml-Table_3-Gene
Genes (10): CYP2B6, UBE2J2, CASP7, UCMA, RHBDD2, ARFGAP1, DHFR, AASS, TMEM52B, KBTBD11
